Gene lists read by software from the paper's tables and supplementary files (Rummagene). Names were converted to human gene symbols, whatever the organism studied; row order is not kept.

Genes (5): TSLP, IL13, IL4, IL31, IL22
Column: ijms-24-00781.nxml--Interleukin_IL
Caption: by high specificity towards a single molecular target, for example, interleukin or its receptor (**Table 1**)  Interleukin-targeting biological drugs for treatment of moderate-to-severe atopic dermatitisIL-13IL-4IL-22IL-31IL-33IL-36TSLP

Paper: PMC9820829
